Paper: PMC10606632
Gene lists read by software from the paper's tables and supplementary files (Rummagene). Names were converted to human gene symbols, whatever the organism studied; row order is not kept.

Column: genes-14-01839.nxml--Protein
Caption: traits and a substantially influenced genetic and phenotypic variance. The results are presented in **Table 3**  Effects of the most significant SNPs of each chromosome on protein structure in carcass traitsCOBLLCORLPRKDCZFAND2BMRPL9ANKFN1ACVR2B
Genes (7): MRPL9, LCORL, ZFAND2B, COBL, ACVR2B, PRKDC, ANKFN1
